Paper: PMC7947923
Source: Rummagene, which extracts columns of genes from supplementary tables. Genes are given as human symbols even where the study used another organism, and not in the table's order.

Column: fimmu-12-642392.nxml--EVT
Caption: which are predicted to interact with Hofbauer cells and placental fibroblast cells (Figure 1, **Table 1**)  New subsets of placental trophoblasts during early pregnancy identified by single cell RNA seqRRM2+ (cell cycle and division) The proximal end of cell columnRRM2low/− The distal end of cell columnHLA-CHLA-EHLA-GACKR2CXCR6ImmunomodulationInvasion
Genes (6): ACKR2 CXCR6 HLA-C HLA-E HLA-G RRM2
